Paper: PMC5898618
Gene lists read by software from the paper's tables and supplementary files (Rummagene). Names were converted to human gene symbols, whatever the organism studied; row order is not kept.

Column: v1.xml-Table_4-Unnamed_4
Genes (11): CHUK EIF2AK2 IFNA2 IFNB1 IFNG IRF1 IRF3 NKX2-3 TLR7 TLR9 TRIM24

Column: v1.xml-Table_5-Unnamed_0
Genes (13): ADIRF ATR CEACAM6 DTX3L FOSB FOXO4 HMCN1 IFI27 IFI44L IL33R INHBA KRT17 MME
